Paper: PMC4773572
Source: Rummagene, which extracts columns of genes from supplementary tables. Genes are given as human symbols even where the study used another organism, and not in the table's order.

Column: main.nxml--Symbol
Caption: obtained for 28 heparan and chondroitin sulphate proteoglycan biosynthesis enzymes and core protein genes (**Table 2**)  Primer sequences of proteoglycan associated genesAGGC5-EPCHST3CHST11DCNEXT1EXT2GPC1GPC2GPC3GPC4GPC5GPC6HPSEHS2ST1HS6ST1HS6ST2HS6ST3NDST1NDST2NDST3NDST4PERSDC1SDC2SDC3SDC4VCN
Genes (25): CHST11, CHST3, DCN, EXT1, EXT2, GPC1, GPC2, GPC3, GPC4, GPC5, GPC6, HPSE, HS2ST1, HS6ST1, HS6ST2, HS6ST3, NDST1, NDST2, NDST3, NDST4, PER1, SDC1, SDC2, SDC3, SDC4
